Paper: PMC11067877
Gene lists read by software from the paper's tables and supplementary files (Rummagene). Names were converted to human gene symbols, whatever the organism studied; row order is not kept.

Column: Supplemental_Table_S2.xlsx-Table_S2A_Pipeline_validation-Unnamed_6; Supplemental_Table_S2.xlsx-Table_S2A_Pipeline_validation-Unnamed_7
Genes (19): ANKLE2, CAMSAP1, CEP72, CLK1, FANCA, FBF1, FKBP8, HDAC1, MAP4K3, PAIP2, PDCD11, PDE8A, PIP5K1C, PPME1, PRPSAP1, RAB3IP, REXO4, UBA2, XPO1

Column: Supplemental_Table_S2.xlsx-Table_S2B_RT-PCR_of_10_EIciRNA-Unnamed_6; Supplemental_Table_S2.xlsx-Table_S2B_RT-PCR_of_10_EIciRNA-Unnamed_7
Genes (10): ABCC1, CAPN15, HERC2, ILKAP, JADE2, KLHDC4, LETM1, PUM1, SPEN, TTL
